Paper: PMC12319110
Source: Rummagene, which extracts columns of genes from supplementary tables. Genes are given as human symbols even where the study used another organism, and not in the table's order.

Column: 41598_2025_13191_MOESM2_ESM.xlsx-gene_coef-Gene
Genes (24): C7, CD1B, COX4I2, DLX2, FTCD, GADD45B, GAST, HAS1, HBA1, HES4, HJV, HOXC8, HSPA1A, LHX2, PCDHB12, PLA2G4B, POU4F1, SALL1, SYT8, TAS2R38, TKTL1, TOX2, UGT2B7, XCL1
